Paper: PMC7020824
Gene lists read by software from the paper's tables and supplementary files (Rummagene). Names were converted to human gene symbols, whatever the organism studied; row order is not kept.

Column: peerj-08-8380-s004.csv--gene; peerj-08-8380-s002.txt--ID
Caption: The raw data of results of univariate Cox for splicing factors  Click here for additional data file
Genes (397): LSM8, HSPA8, NUMA1, RBM8A, HNRNPH1, HNRNPU, THOC1, PSEN1, SNRNP48, DDX42, KHDRBS3, CDC40, RBMX, INTS7, CLASRP, SNRNP200, CRNKL1, CLK3, CWC15, XAB2, HNRNPLL, TOP1MT, RAVER1, PTBP2, SNRNP70, SAP18, CWC25, DDX20, SMU1, PRMT5, KHDRBS1, FUBP3, SNRNP25, PCBP2, SRSF12, BCAS1, RNPS1, ZNF346, INTS6, LSM3, WDR83, DDX23, SPEN, CDK10, ILF2, INTS4, EFTUD2, LENG1, HSPB1, NOVA2, RBM3, CCAR1, RNPC3, WDR77, PCBP4, WBP4, NONO, NCBP3, QKI, PPIG, PPIL4, DDX21, PQBP1, FAM50B, HNRNPH3, SAP30BP, ACIN1, PRPF3, HNRNPK, DDX46, DDX19B, ZBTB35, SNRPF, LSM2, TAF15, HNRNPA1, PUF60, DDX39A, HNRNPDL, LSM7, HNRNPH2, HNRNPUL1, DHX40, SRSF2, SNRPE, ELAVL3, ELAVL1, EIF3A, YJU2B, SNRNP27, INTS1, RACK1, DDX17, CELF6, HNRNPR, HSPA5, ALYREF, RBM14, RBMX2, SNU13, NELFE, SNW1, DDX50, WTAP, SRSF3, ISY1, CDC5L, JUP, LUC7L2, INTS3, CACTIN, SF3B4, SNRPA, TRA2A, MFSD11, MSI2, MTREX, NSRP1, HNRNPC, NAA38, ILF3, PPIL1, KIN, ARGLU1, RBM15, AGGF1, SYNCRIP, ZCRB1, LSM1, HNRNPCL1, DDX3Y, PRPF6, TNPO1, RBM26, CELF1, LUC7L, RBM4, TRIM24, SFPQ, NOSIP, SF3A3, FMR1, HNRNPA2B1, NRIP2, IK, RBMS1, SRRM1, ESS2, PRCC, TIAL1, FUS, RNF213, IGF2BP3, ELAVL4, DHX9, HNRNPA0, ZC3H4, ZC3H11A, SNRPB2, PRPF38A, HNRNPA3, SNURF, CSN3, TXNL4A, LSM10, KHSRP, RBM25, DHX16, PHF5A, RBM5, PCBP3, DDX39B, PRPF31, CLNS1A, LSM5, U2AF1, RBM23, DHX38, THOC5, GPATCH8, SNRPN, SART1, TRA2B, PPP1R8, THOC6, HNRNPD, PTBP3, RBBP6, SF1, DNAJC6, BAG2, CLK2, PTBP1, SF3B1, GPATCH1, ZMAT5, ELAVL2, SF3B5, ZNF326, HNRNPUL2, SNIP1, ZMYM3, SNRNP35, THOC3, DHX36, PPIL3, TOE1, GPKOW, SF3B6, TOPORS, USP39, CHERP, RBM22, PNN, SLU7, DDX5, RBMXL1, CDK12, HSPA1A, RAVER2, PABPC1, TCERG1, RNF113A, C1QBP, CIRBP, ZC3H13, TRIR, PRPF19, C9orf78, ZMAT2, DDX18, RBFOX2, U2AF2, SRPK3, ZNF207, MBNL2, MOV10, SRPK2, DDX41, SF3B3, CELF4, SYF2, DDX27, VIRMA, CELF5, ZCCHC10, DHX34, RBM42, NKAP, RBM17, SF3A2, SRRM2, DDX3X, SRPK1, RNF34, PPWD1, MFAP1, PPM1G, MBNL3, SRSF1, FRG1, HNRNPF, RNF40, NOVA1, CWC22, HNRNPM, PPIE, CLK1, SUGP1, RBM15B, YBX1, PLRG1, PSIP1, GRSF1, ZCCHC8, DHX35, SMNDC1, RBM47, DHX30, RBM4B, SRRT, CCNQ, TTC14, EEF1A1, PRPF40B, UBL5, THRAP3, U2AF1L4, SRSF5, SNRPB, BUD13, LSM6, DDX19A, DHX57, SEC31B, THOC2, CELF2, PPIH, AQR, DHX15, SSB, SNRPA1, CD2BP2, GEMIN2, RALYL, HNRNPL, PRP4K, SREK1, BUD31, MATR3, CWC27, SDE2, INTS5, RNF20, THOC7, RBM10, SRSF7, SMN1, CCAR2, CTNNBL1, SNRPG, RBM27, HSPA1B, PRPF8, NCBP2, PRPF40A, MAGOH, ZC3HAV1, PRPF38B, HNRNPAB, CCDC12, SNRPD3, MBNL1, DDX6, SRSF4, SRSF9, BCAS2, YBX3, NUDT21, EIF2S2, FUBP1, SF3B2, SRSF6, STEEP1, RBM45, SNRPD2, CELF3, CDK11A, LUC7L3, PRPF18, GPATCH11, U2SURP, SRSF10, FAM50A, SRSF8, TIA1, CFAP20, PDCD7, PPIL2, ZRSR2, BUB3, LSM4, PPP1CA, SNRNP40, HTATSF1, PCBP1, EIF4A3, WBP11, MSI1, SRSF11, RBMXL2, FAM32A, CPSF6, SNRPC, RBM39, MYEF2, TFIP11, SF3A1, FRA10AC1, ZNF830, SNRPD1, ZFR, YJU2, ZC3H18, NCBP1, PRPF4, PRPF39, DNAJC8, INTS6L, RBM7, RALY, GPATCH3, DHX8, PAXBP1, DDX1, CLK4, GEMIN5
